Source: Rummagene, which extracts columns of genes from supplementary tables. Genes are given as human symbols even where the study used another organism, and not in the table's order.

Genes (7): CDK7 DPPA5 DRC2 KLF10 PBK SH3BP5 VSIR
Column: EMS117977-supplement-Supplementary_Data2.xlsx-6235_preselected_GeneSets-Unnamed_1402
Caption: run the final BubbleMap analysis, we used a total of 24 selected gene sets (**Supplementary Data 2**)

Genes (5): ELOVL4 LAMA5 MAPK12 PSMB6 VAV2
Column: EMS117977-supplement-Supplementary_Data2.xlsx-6235_preselected_GeneSets-Unnamed_1403
Caption: run the final BubbleMap analysis, we used a total of 24 selected gene sets (**Supplementary Data 2**)

Genes (7): BCL6B CAMK1D CNR1 GPD2 SH3BGRL TRMT44 WDR75
Column: EMS117977-supplement-Supplementary_Data2.xlsx-6235_preselected_GeneSets-Unnamed_1404
Caption: run the final BubbleMap analysis, we used a total of 24 selected gene sets (**Supplementary Data 2**)

Genes (6): AARS1 ACKR3 DRC3 GABRR1 SH3BP4 ZMAT3
Column: EMS117977-supplement-Supplementary_Data2.xlsx-6235_preselected_GeneSets-Unnamed_1405
Caption: run the final BubbleMap analysis, we used a total of 24 selected gene sets (**Supplementary Data 2**)

Genes (6): BACH2 CPPED1 EXOC7 IGSF21 MYL6B TIMMDC1
Column: EMS117977-supplement-Supplementary_Data2.xlsx-6235_preselected_GeneSets-Unnamed_1406
Caption: run the final BubbleMap analysis, we used a total of 24 selected gene sets (**Supplementary Data 2**)

Genes (6): CD34 EPN2 GPR63 IRF1 MARK2 ZNF710
Column: EMS117977-supplement-Supplementary_Data2.xlsx-6235_preselected_GeneSets-Unnamed_1407
Caption: run the final BubbleMap analysis, we used a total of 24 selected gene sets (**Supplementary Data 2**)

Genes (6): BDH1 C11orf87 DHX29 F2 FAXC RABAC1
Column: EMS117977-supplement-Supplementary_Data2.xlsx-6235_preselected_GeneSets-Unnamed_1408
Caption: run the final BubbleMap analysis, we used a total of 24 selected gene sets (**Supplementary Data 2**)

Genes (5): C2CD2L FLOT2 KGD4 SLC22A16 STARD13
Column: EMS117977-supplement-Supplementary_Data2.xlsx-6235_preselected_GeneSets-Unnamed_1409
Caption: run the final BubbleMap analysis, we used a total of 24 selected gene sets (**Supplementary Data 2**)

Genes (6): ANKRD12 FAM162B FANK1 NR1D2 VSTM2L WASF1
Column: EMS117977-supplement-Supplementary_Data2.xlsx-6235_preselected_GeneSets-Unnamed_1411
Caption: run the final BubbleMap analysis, we used a total of 24 selected gene sets (**Supplementary Data 2**)

Genes (6): CHEK2 CRNN LMOD3 MUTYH RP2 TMEM244
Column: EMS117977-supplement-Supplementary_Data2.xlsx-6235_preselected_GeneSets-Unnamed_1412
Caption: run the final BubbleMap analysis, we used a total of 24 selected gene sets (**Supplementary Data 2**)

Genes (5): ALDH1L1 BFSP1 LAMP5 PLSCR1 ZFYVE1
Column: EMS117977-supplement-Supplementary_Data2.xlsx-6235_preselected_GeneSets-Unnamed_1413
Caption: run the final BubbleMap analysis, we used a total of 24 selected gene sets (**Supplementary Data 2**)

Genes (6): FOXA1 KCNMA1 NRBP2 OGDHL RANGAP1 VNN1
Column: EMS117977-supplement-Supplementary_Data2.xlsx-6235_preselected_GeneSets-Unnamed_1414
Caption: run the final BubbleMap analysis, we used a total of 24 selected gene sets (**Supplementary Data 2**)

Genes (5): ABCE1 BAG5 COX5B KATNBL1 MXI1
Column: EMS117977-supplement-Supplementary_Data2.xlsx-6235_preselected_GeneSets-Unnamed_1415
Caption: run the final BubbleMap analysis, we used a total of 24 selected gene sets (**Supplementary Data 2**)

Genes (6): ACKR5 FCRLA HOXD10 NACC2 NDUFC1 ZC3H12D
Column: EMS117977-supplement-Supplementary_Data2.xlsx-6235_preselected_GeneSets-Unnamed_1416
Caption: run the final BubbleMap analysis, we used a total of 24 selected gene sets (**Supplementary Data 2**)

Genes (6): ALDOC CITED1 LEP NUP43 PKHD1L1 TMEM35A
Column: EMS117977-supplement-Supplementary_Data2.xlsx-6235_preselected_GeneSets-Unnamed_1417
Caption: run the final BubbleMap analysis, we used a total of 24 selected gene sets (**Supplementary Data 2**)

Genes (5): APOO CASP5 RAET1E SSR1 TMCO5A
Column: EMS117977-supplement-Supplementary_Data2.xlsx-6235_preselected_GeneSets-Unnamed_1418
Caption: run the final BubbleMap analysis, we used a total of 24 selected gene sets (**Supplementary Data 2**)

Genes (6): ANKRD9 C6orf118 CD46 IRF2BPL LMF1 OCIAD1
Column: EMS117977-supplement-Supplementary_Data2.xlsx-6235_preselected_GeneSets-Unnamed_1419
Caption: run the final BubbleMap analysis, we used a total of 24 selected gene sets (**Supplementary Data 2**)

Genes (6): BDH1 CDCA7 NUAK1 P2RY2 SGCG TBXT
Column: EMS117977-supplement-Supplementary_Data2.xlsx-6235_preselected_GeneSets-Unnamed_1420
Caption: run the final BubbleMap analysis, we used a total of 24 selected gene sets (**Supplementary Data 2**)

Genes (5): C7 CD55 MYO19 PNPLA8 PPP1R1B
Column: EMS117977-supplement-Supplementary_Data2.xlsx-6235_preselected_GeneSets-Unnamed_1421
Caption: run the final BubbleMap analysis, we used a total of 24 selected gene sets (**Supplementary Data 2**)

Genes (5): CDCA2 FAM107B PDAP1 RABGEF1 RANBP2
Column: EMS117977-supplement-Supplementary_Data2.xlsx-6235_preselected_GeneSets-Unnamed_1422
Caption: run the final BubbleMap analysis, we used a total of 24 selected gene sets (**Supplementary Data 2**)

Genes (6): CLDN15 FBXL13 FRMD1 FUNDC1 LUC7L2 SNAI2
Column: EMS117977-supplement-Supplementary_Data2.xlsx-6235_preselected_GeneSets-Unnamed_1423
Caption: run the final BubbleMap analysis, we used a total of 24 selected gene sets (**Supplementary Data 2**)

Genes (6): DACT2 KCTD11 MRPL14 NPM1 OPA3 TLK1
Column: EMS117977-supplement-Supplementary_Data2.xlsx-6235_preselected_GeneSets-Unnamed_1424
Caption: run the final BubbleMap analysis, we used a total of 24 selected gene sets (**Supplementary Data 2**)

Genes (5): ADAMTS18 HIBADH ITPKC THBS2 TOX2
Column: EMS117977-supplement-Supplementary_Data2.xlsx-6235_preselected_GeneSets-Unnamed_1425
Caption: run the final BubbleMap analysis, we used a total of 24 selected gene sets (**Supplementary Data 2**)

Genes (5): BCL9L CDC42BPB CMC4 S100A9 TLK2
Column: EMS117977-supplement-Supplementary_Data2.xlsx-6235_preselected_GeneSets-Unnamed_1426
Caption: run the final BubbleMap analysis, we used a total of 24 selected gene sets (**Supplementary Data 2**)

Genes (6): ADAM9 DDIT4L FAM20C MAGI1 MTHFS NLRP12
Column: EMS117977-supplement-Supplementary_Data2.xlsx-6235_preselected_GeneSets-Unnamed_1427
Caption: run the final BubbleMap analysis, we used a total of 24 selected gene sets (**Supplementary Data 2**)

Genes (6): H1-0 LMO7 PDGFA QSOX1 SPATA6 TIMM13
Column: EMS117977-supplement-Supplementary_Data2.xlsx-6235_preselected_GeneSets-Unnamed_1428
Caption: run the final BubbleMap analysis, we used a total of 24 selected gene sets (**Supplementary Data 2**)

Genes (6): DTNA GPER1 MAGEA3 PHB2 PHOX2B RORC
Column: EMS117977-supplement-Supplementary_Data2.xlsx-6235_preselected_GeneSets-Unnamed_1429
Caption: run the final BubbleMap analysis, we used a total of 24 selected gene sets (**Supplementary Data 2**)

Genes (6): CGRRF1 CHST12 FZD10 FZD9 LTF MTUS1
Column: EMS117977-supplement-Supplementary_Data2.xlsx-6235_preselected_GeneSets-Unnamed_1430
Caption: run the final BubbleMap analysis, we used a total of 24 selected gene sets (**Supplementary Data 2**)

Genes (5): ANKS1B CEP19 CLN8 PDK4 TBX6
Column: EMS117977-supplement-Supplementary_Data2.xlsx-6235_preselected_GeneSets-Unnamed_1431
Caption: run the final BubbleMap analysis, we used a total of 24 selected gene sets (**Supplementary Data 2**)

Genes (6): GPBP1 IRF4 ROCK2 SCIN SLC25A13 SNED1
Column: EMS117977-supplement-Supplementary_Data2.xlsx-6235_preselected_GeneSets-Unnamed_1432
Caption: run the final BubbleMap analysis, we used a total of 24 selected gene sets (**Supplementary Data 2**)

Genes (6): ABCB5 ARF1 CRTAC1 PLS1 RILP TBX3
Column: EMS117977-supplement-Supplementary_Data2.xlsx-6235_preselected_GeneSets-Unnamed_1433
Caption: run the final BubbleMap analysis, we used a total of 24 selected gene sets (**Supplementary Data 2**)

Genes (6): A4GALT MCF2 NOL4L OLFM4 RTEL1 WIPF3
Column: EMS117977-supplement-Supplementary_Data2.xlsx-6235_preselected_GeneSets-Unnamed_1434
Caption: run the final BubbleMap analysis, we used a total of 24 selected gene sets (**Supplementary Data 2**)

Genes (5): BMAL1 COLEC10 EEPD1 GOLPH3L TCL1A
Column: EMS117977-supplement-Supplementary_Data2.xlsx-6235_preselected_GeneSets-Unnamed_1435
Caption: run the final BubbleMap analysis, we used a total of 24 selected gene sets (**Supplementary Data 2**)

Genes (5): CDKN3 DDC PDHX TSKU USP47
Column: EMS117977-supplement-Supplementary_Data2.xlsx-6235_preselected_GeneSets-Unnamed_1436
Caption: run the final BubbleMap analysis, we used a total of 24 selected gene sets (**Supplementary Data 2**)

Genes (6): COLEC12 DDX60 MRM3 STAT3 VSTM2A ZNF853
Column: EMS117977-supplement-Supplementary_Data2.xlsx-6235_preselected_GeneSets-Unnamed_1437
Caption: run the final BubbleMap analysis, we used a total of 24 selected gene sets (**Supplementary Data 2**)

Genes (6): GALNT17 LDHAL6B MAGI3 PCM1 STAT2 TNIK
Column: EMS117977-supplement-Supplementary_Data2.xlsx-6235_preselected_GeneSets-Unnamed_1438
Caption: run the final BubbleMap analysis, we used a total of 24 selected gene sets (**Supplementary Data 2**)

Genes (6): ABCC12 CD274 EYA3 LRRC73 PPP1R7 TMEM270
Column: EMS117977-supplement-Supplementary_Data2.xlsx-6235_preselected_GeneSets-Unnamed_1439
Caption: run the final BubbleMap analysis, we used a total of 24 selected gene sets (**Supplementary Data 2**)

Genes (6): CLIP2 FAM110A KMT5A MAT2B RHOV ZBTB18
Column: EMS117977-supplement-Supplementary_Data2.xlsx-6235_preselected_GeneSets-Unnamed_1440
Caption: run the final BubbleMap analysis, we used a total of 24 selected gene sets (**Supplementary Data 2**)

Genes (6): CBX6 EIF2S2 MORN5 PIK3R4 SRRM3 TMEM126A
Column: EMS117977-supplement-Supplementary_Data2.xlsx-6235_preselected_GeneSets-Unnamed_1441
Caption: run the final BubbleMap analysis, we used a total of 24 selected gene sets (**Supplementary Data 2**)

Genes (6): CERT1 SCARA3 SKP1 SPRED1 TGIF2 UPK3B
Column: EMS117977-supplement-Supplementary_Data2.xlsx-6235_preselected_GeneSets-Unnamed_1442
Caption: run the final BubbleMap analysis, we used a total of 24 selected gene sets (**Supplementary Data 2**)

Genes (5): GSDMA GTPBP10 MAP3K1 ST18 ZFAND2B
Column: EMS117977-supplement-Supplementary_Data2.xlsx-6235_preselected_GeneSets-Unnamed_1443
Caption: run the final BubbleMap analysis, we used a total of 24 selected gene sets (**Supplementary Data 2**)

Genes (6): MARVELD3 MYO18A PTPN3 SCUBE3 STEAP1 UBA1
Column: EMS117977-supplement-Supplementary_Data2.xlsx-6235_preselected_GeneSets-Unnamed_1444
Caption: run the final BubbleMap analysis, we used a total of 24 selected gene sets (**Supplementary Data 2**)

Genes (6): ANGEL1 DACT2 EMCN FZD1 LIPH TRAF3IP2
Column: EMS117977-supplement-Supplementary_Data2.xlsx-6235_preselected_GeneSets-Unnamed_1445
Caption: run the final BubbleMap analysis, we used a total of 24 selected gene sets (**Supplementary Data 2**)

Genes (5): COL22A1 ERBB4 SERPING1 SPDYE3 TMEM143
Column: EMS117977-supplement-Supplementary_Data2.xlsx-6235_preselected_GeneSets-Unnamed_1446
Caption: run the final BubbleMap analysis, we used a total of 24 selected gene sets (**Supplementary Data 2**)

Genes (6): ELL3 ERBB2 FBXO24 FILIP1 GRAMD4 NOX1
Column: EMS117977-supplement-Supplementary_Data2.xlsx-6235_preselected_GeneSets-Unnamed_1447
Caption: run the final BubbleMap analysis, we used a total of 24 selected gene sets (**Supplementary Data 2**)

Genes (6): ADORA1 CDKL5 FGF2 KCNJ2 PDP2 ZAN
Column: EMS117977-supplement-Supplementary_Data2.xlsx-6235_preselected_GeneSets-Unnamed_1448
Caption: run the final BubbleMap analysis, we used a total of 24 selected gene sets (**Supplementary Data 2**)

Genes (6): DAAM1 MSX1 NUMBL ORAI2 PTCD2 RALGPS2
Column: EMS117977-supplement-Supplementary_Data2.xlsx-6235_preselected_GeneSets-Unnamed_1449
Caption: run the final BubbleMap analysis, we used a total of 24 selected gene sets (**Supplementary Data 2**)

Genes (6): CSKMT H3C7 KCNJ3 PRKAR2B SLC34A2 TNNT2
Column: EMS117977-supplement-Supplementary_Data2.xlsx-6235_preselected_GeneSets-Unnamed_1450
Caption: run the final BubbleMap analysis, we used a total of 24 selected gene sets (**Supplementary Data 2**)

Genes (6): ANO6 DAAM2 DNAJC19 GAS2L2 GPR22 TNNT3
Column: EMS117977-supplement-Supplementary_Data2.xlsx-6235_preselected_GeneSets-Unnamed_1451
Caption: run the final BubbleMap analysis, we used a total of 24 selected gene sets (**Supplementary Data 2**)

Genes (6): C7orf57 CYP27A1 HMGB1 ING3 MACROD1 SORCS3
Column: EMS117977-supplement-Supplementary_Data2.xlsx-6235_preselected_GeneSets-Unnamed_1452
Caption: run the final BubbleMap analysis, we used a total of 24 selected gene sets (**Supplementary Data 2**)

Genes (6): CPED1 CR2 DDAH2 HCRTR2 IL6 TNNT1
Column: EMS117977-supplement-Supplementary_Data2.xlsx-6235_preselected_GeneSets-Unnamed_1453
Caption: run the final BubbleMap analysis, we used a total of 24 selected gene sets (**Supplementary Data 2**)

Genes (6): ANKUB1 FRAS1 LMOD2 NDUFB3 NUP88 PPP1R3B
Column: EMS117977-supplement-Supplementary_Data2.xlsx-6235_preselected_GeneSets-Unnamed_1454
Caption: run the final BubbleMap analysis, we used a total of 24 selected gene sets (**Supplementary Data 2**)

Genes (6): ACOX3 CALU EGFLAM IFNA21 SLC9A1 SYT17
Column: EMS117977-supplement-Supplementary_Data2.xlsx-6235_preselected_GeneSets-Unnamed_1455
Caption: run the final BubbleMap analysis, we used a total of 24 selected gene sets (**Supplementary Data 2**)

Genes (6): ARSJ FLNC METRNL PODN SLC41A3 TIMM22
Column: EMS117977-supplement-Supplementary_Data2.xlsx-6235_preselected_GeneSets-Unnamed_1456
Caption: run the final BubbleMap analysis, we used a total of 24 selected gene sets (**Supplementary Data 2**)

Genes (6): APOO CPA4 LCA5L PARS2 SEC14L1 ZDHHC9
Column: EMS117977-supplement-Supplementary_Data2.xlsx-6235_preselected_GeneSets-Unnamed_1457
Caption: run the final BubbleMap analysis, we used a total of 24 selected gene sets (**Supplementary Data 2**)

Genes (6): CD8B CFAP47 DIABLO HSDL1 SOFU1 SOX2
Column: EMS117977-supplement-Supplementary_Data2.xlsx-6235_preselected_GeneSets-Unnamed_1458
Caption: run the final BubbleMap analysis, we used a total of 24 selected gene sets (**Supplementary Data 2**)

Genes (5): ARAP2 NDEL1 NDUFB9 SOX5 TAS2R60
Column: EMS117977-supplement-Supplementary_Data2.xlsx-6235_preselected_GeneSets-Unnamed_1459
Caption: run the final BubbleMap analysis, we used a total of 24 selected gene sets (**Supplementary Data 2**)

Genes (6): DUT HNF1A RHBDD3 SOX4 TCAF2 TMPRSS4
Column: EMS117977-supplement-Supplementary_Data2.xlsx-6235_preselected_GeneSets-Unnamed_1460
Caption: run the final BubbleMap analysis, we used a total of 24 selected gene sets (**Supplementary Data 2**)

Genes (6): ACSBG1 ACSM1 EIF2AK3 FAM217B OR2A14 TCF4
Column: EMS117977-supplement-Supplementary_Data2.xlsx-6235_preselected_GeneSets-Unnamed_1461
Caption: run the final BubbleMap analysis, we used a total of 24 selected gene sets (**Supplementary Data 2**)

Genes (5): NAPB NDUFS2 SCAMP2 SLC1A3 ZNF398
Column: EMS117977-supplement-Supplementary_Data2.xlsx-6235_preselected_GeneSets-Unnamed_1462
Caption: run the final BubbleMap analysis, we used a total of 24 selected gene sets (**Supplementary Data 2**)

Genes (6): CIPC DNMT3A HARS2 KCNS3 USP13 ZNF775
Column: EMS117977-supplement-Supplementary_Data2.xlsx-6235_preselected_GeneSets-Unnamed_1463
Caption: run the final BubbleMap analysis, we used a total of 24 selected gene sets (**Supplementary Data 2**)

Genes (5): AIFM1 PPP1R16B PSMA3 RNF32 SZRD1
Column: EMS117977-supplement-Supplementary_Data2.xlsx-6235_preselected_GeneSets-Unnamed_1464
Caption: run the final BubbleMap analysis, we used a total of 24 selected gene sets (**Supplementary Data 2**)

Genes (6): APEX1 BTC KCNS2 NAXE PAPOLB ZEB1
Column: EMS117977-supplement-Supplementary_Data2.xlsx-6235_preselected_GeneSets-Unnamed_1465
Caption: run the final BubbleMap analysis, we used a total of 24 selected gene sets (**Supplementary Data 2**)

Genes (6): HECTD2 PCDH10 PDSS2 TACC2 TNRC18 VDAC1
Column: EMS117977-supplement-Supplementary_Data2.xlsx-6235_preselected_GeneSets-Unnamed_1466
Caption: run the final BubbleMap analysis, we used a total of 24 selected gene sets (**Supplementary Data 2**)

Genes (6): BAX CD93 COL28A1 DCSTAMP NDRG1 TMEM156
Column: EMS117977-supplement-Supplementary_Data2.xlsx-6235_preselected_GeneSets-Unnamed_1467
Caption: run the final BubbleMap analysis, we used a total of 24 selected gene sets (**Supplementary Data 2**)

Genes (5): IL17RA LRFN5 MCEE PCDH18 THSD7A
Column: EMS117977-supplement-Supplementary_Data2.xlsx-6235_preselected_GeneSets-Unnamed_1468
Caption: run the final BubbleMap analysis, we used a total of 24 selected gene sets (**Supplementary Data 2**)

Genes (6): FAM221A FERD3L GNG5 PPP1R15B RYK UNC79
Column: EMS117977-supplement-Supplementary_Data2.xlsx-6235_preselected_GeneSets-Unnamed_1469
Caption: run the final BubbleMap analysis, we used a total of 24 selected gene sets (**Supplementary Data 2**)

Genes (5): ALAS1 CPS1 SP8 SYNE1 SYTL5
Column: EMS117977-supplement-Supplementary_Data2.xlsx-6235_preselected_GeneSets-Unnamed_1471
Caption: run the final BubbleMap analysis, we used a total of 24 selected gene sets (**Supplementary Data 2**)

Genes (5): ALKBH7 CHL1 IL6 RAB33A SYNE2
Column: EMS117977-supplement-Supplementary_Data2.xlsx-6235_preselected_GeneSets-Unnamed_1472
Caption: run the final BubbleMap analysis, we used a total of 24 selected gene sets (**Supplementary Data 2**)

Genes (5): ATG9B BEST3 ECHDC2 RASA4 TIGAR
Column: EMS117977-supplement-Supplementary_Data2.xlsx-6235_preselected_GeneSets-Unnamed_1474
Caption: run the final BubbleMap analysis, we used a total of 24 selected gene sets (**Supplementary Data 2**)

Genes (5): CAMK2B GLUD2 ITPK1 NBPF11 PRICKLE2
Column: EMS117977-supplement-Supplementary_Data2.xlsx-6235_preselected_GeneSets-Unnamed_1477
Caption: run the final BubbleMap analysis, we used a total of 24 selected gene sets (**Supplementary Data 2**)

Genes (5): CAV1 CIMAP1B SGIP1 SOBP SUN3
Column: EMS117977-supplement-Supplementary_Data2.xlsx-6235_preselected_GeneSets-Unnamed_1479
Caption: run the final BubbleMap analysis, we used a total of 24 selected gene sets (**Supplementary Data 2**)

Genes (5): KCNQ5 LRG1 MAGI2 PPP1R13B SEPHS1
Column: EMS117977-supplement-Supplementary_Data2.xlsx-6235_preselected_GeneSets-Unnamed_1481
Caption: run the final BubbleMap analysis, we used a total of 24 selected gene sets (**Supplementary Data 2**)

Genes (5): CACNA2D1 KCNQ4 LYRM4 NKAIN3 SRD5A2
Column: EMS117977-supplement-Supplementary_Data2.xlsx-6235_preselected_GeneSets-Unnamed_1482
Caption: run the final BubbleMap analysis, we used a total of 24 selected gene sets (**Supplementary Data 2**)

Genes (5): ABCB4 ACOX1 NAP1L5 PPM1J PPP2CA
Column: EMS117977-supplement-Supplementary_Data2.xlsx-6235_preselected_GeneSets-Unnamed_1483
Caption: run the final BubbleMap analysis, we used a total of 24 selected gene sets (**Supplementary Data 2**)

Genes (5): ABCB1 AP1S2 CPT1A MGLL MIEF2
Column: EMS117977-supplement-Supplementary_Data2.xlsx-6235_preselected_GeneSets-Unnamed_1484
Caption: run the final BubbleMap analysis, we used a total of 24 selected gene sets (**Supplementary Data 2**)

Genes (5): CCDC33 MRPS25 PSMD3 TEX47 XYLT2
Column: EMS117977-supplement-Supplementary_Data2.xlsx-6235_preselected_GeneSets-Unnamed_1485
Caption: run the final BubbleMap analysis, we used a total of 24 selected gene sets (**Supplementary Data 2**)

Genes (5): COA4 PBXIP1 SAMD9 SPTLC2 SV2A
Column: EMS117977-supplement-Supplementary_Data2.xlsx-6235_preselected_GeneSets-Unnamed_1486
Caption: run the final BubbleMap analysis, we used a total of 24 selected gene sets (**Supplementary Data 2**)

Genes (5): KLHL3 MRPL19 PLCB2 SAMD9L WASHC4
Column: EMS117977-supplement-Supplementary_Data2.xlsx-6235_preselected_GeneSets-Unnamed_1487
Caption: run the final BubbleMap analysis, we used a total of 24 selected gene sets (**Supplementary Data 2**)

Genes (5): CAT CDKN1C KLK13 SPART TMEM130
Column: EMS117977-supplement-Supplementary_Data2.xlsx-6235_preselected_GeneSets-Unnamed_1488
Caption: run the final BubbleMap analysis, we used a total of 24 selected gene sets (**Supplementary Data 2**)

Genes (5): CLIP1 DEF8 DLD OR2AE1 SERTAD4
Column: EMS117977-supplement-Supplementary_Data2.xlsx-6235_preselected_GeneSets-Unnamed_1490
Caption: run the final BubbleMap analysis, we used a total of 24 selected gene sets (**Supplementary Data 2**)

Genes (5): CYB5R1 GJC3 PARP8 SMDT1 ZBTB20
Column: EMS117977-supplement-Supplementary_Data2.xlsx-6235_preselected_GeneSets-Unnamed_1491
Caption: run the final BubbleMap analysis, we used a total of 24 selected gene sets (**Supplementary Data 2**)

Genes (5): HOGA1 KCNG3 LDB3 STIM1 TRAPPC14
Column: EMS117977-supplement-Supplementary_Data2.xlsx-6235_preselected_GeneSets-Unnamed_1492
Caption: run the final BubbleMap analysis, we used a total of 24 selected gene sets (**Supplementary Data 2**)

Genes (5): ABCD1 ACTL6B ANGPT2 C11orf16 INHA
Column: EMS117977-supplement-Supplementary_Data2.xlsx-6235_preselected_GeneSets-Unnamed_1493
Caption: run the final BubbleMap analysis, we used a total of 24 selected gene sets (**Supplementary Data 2**)

Genes (5): ALDH5A1 CROCC PARP12 STX6 TSPAN12
Column: EMS117977-supplement-Supplementary_Data2.xlsx-6235_preselected_GeneSets-Unnamed_1495
Caption: run the final BubbleMap analysis, we used a total of 24 selected gene sets (**Supplementary Data 2**)

Genes (5): AASS BTG2 GRM8 PPP1R16A ZDHHC5
Column: EMS117977-supplement-Supplementary_Data2.xlsx-6235_preselected_GeneSets-Unnamed_1496
Caption: run the final BubbleMap analysis, we used a total of 24 selected gene sets (**Supplementary Data 2**)

Genes (5): CTSD H2AC18 KLF14 TLE4 VAT1
Column: EMS117977-supplement-Supplementary_Data2.xlsx-6235_preselected_GeneSets-Unnamed_1498
Caption: run the final BubbleMap analysis, we used a total of 24 selected gene sets (**Supplementary Data 2**)

Genes (5): LIPT1 NRK TLE1 ZC3HAV1L ZSCAN31
Column: EMS117977-supplement-Supplementary_Data2.xlsx-6235_preselected_GeneSets-Unnamed_1499
Caption: run the final BubbleMap analysis, we used a total of 24 selected gene sets (**Supplementary Data 2**)

Genes (5): ABCB10 KEL LIMK2 NDUFA11 PTCHD1
Column: EMS117977-supplement-Supplementary_Data2.xlsx-6235_preselected_GeneSets-Unnamed_1500
Caption: run the final BubbleMap analysis, we used a total of 24 selected gene sets (**Supplementary Data 2**)

Genes (5): ARVCF EPHA1 FAM32A TMBIM1 TMEM182
Column: EMS117977-supplement-Supplementary_Data2.xlsx-6235_preselected_GeneSets-Unnamed_1501
Caption: run the final BubbleMap analysis, we used a total of 24 selected gene sets (**Supplementary Data 2**)

Genes (5): ATP6V0E2 B3GALNT2 HHLA2 PSMB3 ZNF362
Column: EMS117977-supplement-Supplementary_Data2.xlsx-6235_preselected_GeneSets-Unnamed_1502
Caption: run the final BubbleMap analysis, we used a total of 24 selected gene sets (**Supplementary Data 2**)

Genes (5): ACOD1 ATG9B KCNT1 SPOCK2 ZNF277
Column: EMS117977-supplement-Supplementary_Data2.xlsx-6235_preselected_GeneSets-Unnamed_1503
Caption: run the final BubbleMap analysis, we used a total of 24 selected gene sets (**Supplementary Data 2**)

Genes (5): C5orf63 NANOS1 SPTLC2 WDR86 ZNF804B
Column: EMS117977-supplement-Supplementary_Data2.xlsx-6235_preselected_GeneSets-Unnamed_1504
Caption: run the final BubbleMap analysis, we used a total of 24 selected gene sets (**Supplementary Data 2**)

Genes (5): CRACR2A CRYGN PATZ1 PDE2A TPM2
Column: EMS117977-supplement-Supplementary_Data2.xlsx-6235_preselected_GeneSets-Unnamed_1505
Caption: run the final BubbleMap analysis, we used a total of 24 selected gene sets (**Supplementary Data 2**)

Genes (5): CIMIP1 DECR1 GPATCH2 SHH UGT1A7
Column: EMS117977-supplement-Supplementary_Data2.xlsx-6235_preselected_GeneSets-Unnamed_1507
Caption: run the final BubbleMap analysis, we used a total of 24 selected gene sets (**Supplementary Data 2**)

Genes (5): GATA4 HSD3B7 KRT80 MYBPH NRGN
Column: EMS117977-supplement-Supplementary_Data2.xlsx-6235_preselected_GeneSets-Unnamed_1510
Caption: run the final BubbleMap analysis, we used a total of 24 selected gene sets (**Supplementary Data 2**)

Genes (5): GORASP1 LPL MT3 RCSD1 ZBTB9
Column: EMS117977-supplement-Supplementary_Data2.xlsx-6235_preselected_GeneSets-Unnamed_1511
Caption: run the final BubbleMap analysis, we used a total of 24 selected gene sets (**Supplementary Data 2**)

Genes (5): MMACHC MYCL NPM2 THPO TMEM72
Column: EMS117977-supplement-Supplementary_Data2.xlsx-6235_preselected_GeneSets-Unnamed_1512
Caption: run the final BubbleMap analysis, we used a total of 24 selected gene sets (**Supplementary Data 2**)

Genes (5): BBOF1 DGKD DHX57 ERH SLC25A37
Column: EMS117977-supplement-Supplementary_Data2.xlsx-6235_preselected_GeneSets-Unnamed_1515
Caption: run the final BubbleMap analysis, we used a total of 24 selected gene sets (**Supplementary Data 2**)

Genes (5): ADAMDEC1 DTX3 FBXO7 PPP2CB TCTN1
Column: EMS117977-supplement-Supplementary_Data2.xlsx-6235_preselected_GeneSets-Unnamed_1516
Caption: run the final BubbleMap analysis, we used a total of 24 selected gene sets (**Supplementary Data 2**)

Genes (5): CNKSR1 NDUFA8 PDE1A SCARA3 TPMT
Column: EMS117977-supplement-Supplementary_Data2.xlsx-6235_preselected_GeneSets-Unnamed_1517
Caption: run the final BubbleMap analysis, we used a total of 24 selected gene sets (**Supplementary Data 2**)

Genes (5): ANXA6 KCNE2 PADI1 TAPT1 ZNF703
Column: EMS117977-supplement-Supplementary_Data2.xlsx-6235_preselected_GeneSets-Unnamed_1518
Caption: run the final BubbleMap analysis, we used a total of 24 selected gene sets (**Supplementary Data 2**)

Genes (5): DRC1 HK2 LETM2 SLCO3A1 WNT2B
Column: EMS117977-supplement-Supplementary_Data2.xlsx-6235_preselected_GeneSets-Unnamed_1519
Caption: run the final BubbleMap analysis, we used a total of 24 selected gene sets (**Supplementary Data 2**)

Genes (5): ADAM18 ADH1B CS PCSK5 SH2D6
Column: EMS117977-supplement-Supplementary_Data2.xlsx-6235_preselected_GeneSets-Unnamed_1520
Caption: run the final BubbleMap analysis, we used a total of 24 selected gene sets (**Supplementary Data 2**)

Genes (5): IDO1 NTS P4HTM RAI14 RASA4
Column: EMS117977-supplement-Supplementary_Data2.xlsx-6235_preselected_GeneSets-Unnamed_1521
Caption: run the final BubbleMap analysis, we used a total of 24 selected gene sets (**Supplementary Data 2**)

Genes (5): BUB3 IDO2 KCNN3 OXLD1 TSNAXIP1
Column: EMS117977-supplement-Supplementary_Data2.xlsx-6235_preselected_GeneSets-Unnamed_1522
Caption: run the final BubbleMap analysis, we used a total of 24 selected gene sets (**Supplementary Data 2**)

Genes (5): MARCHF10 MRPS18B RP1 SOAT1 YPEL5
Column: EMS117977-supplement-Supplementary_Data2.xlsx-6235_preselected_GeneSets-Unnamed_1524
Caption: run the final BubbleMap analysis, we used a total of 24 selected gene sets (**Supplementary Data 2**)

Genes (5): HAPLN1 KLK11 MRPL20 THAP3 TMEM68
Column: EMS117977-supplement-Supplementary_Data2.xlsx-6235_preselected_GeneSets-Unnamed_1525
Caption: run the final BubbleMap analysis, we used a total of 24 selected gene sets (**Supplementary Data 2**)

Paper: PMC7610367 (part 42 of 42)
